Paper: PMC12159078
Gene lists read by software from the paper's tables and supplementary files (Rummagene). Names were converted to human gene symbols, whatever the organism studied; row order is not kept.

Column: fimmu-16-1550652.nxml-Table_4-Target
Genes (5): CD33, CD274, TNFRSF17, CD19, ROBO1
